Paper: PMC7471105
Source: Rummagene, which extracts columns of genes from supplementary tables. Genes are given as human symbols even where the study used another organism, and not in the table's order.

Column: 41388_2020_1408_MOESM2_ESM.xlsx-Table_S4-Table_S4_This_table_lists_the_overlapped_405_genes_that_are_downregulated_in_SEM_tolerant_cells_and_can_be_activated_by_HDACi
Caption: cells, we generated MLL-rearranged patient-derived xenografts (MLL-r PDX) from two MLL-fusioned B-ALL patients (Fig. **S1**)  Supplementary Tables
Genes (398): A2M, AANAT, ABCD2, ABLIM1, ABTB1, ABTB3, ACKR3, ACOXL, ACRBP, ACVR1C, ADAM28, ADAMTS10, ADAMTS3, ADGRE5, ADRB2, AGRN, AHI1, AICDA, AKR1B10, ALOX5, AMER2, AMER3, ANGPT4, ANKRD35, ANKRD62, ARHGEF37, ARHGEF40, ARL4A, ARL4C, ARRB1, ARRDC3, ASAP3, ATP8B2, BAALC, BACE2, BAGE, BAZ2B, BBC3, BEST3, BFSP2, BHLHE41, BIK, BRDT, BTN1A1, C14orf132, C17orf107, C1QTNF6, C1orf162, CA12, CA14, CACNA2D2, CALD1, CALN1, CAPN12, CAPN9, CBX7, CCDC116, CCNA1, CCNI2, CCR10, CCSER1, CD209, CD244, CD300LG, CD40, CD86, CDKN2B, CDR2L, CELF5, CETP, CFAP263, CFP, CGN, CHD5, CHPF, CHST12, CHST7, CIB2, CIB3, CIMAP1C, CLDN4, CLEC19A, CLGN, CMBL, CNBD2, CNGB1, CPNE5, CRIP3, CRYBB2, CRYBG2, CSRP2, CST3, CTSW, CXCL16, CXXC4, CYTH4, DAAM1, DCDC2, DCHS2, DCST2, DDIT4L, DDR1, DGKA, DISC1, DLG5, DLL3, DMD, DNAAF8, DNAH10, DNAH2, DNAH6, DNM3, DOC2A, DRC10, DTNA, DUSP15, EEPD1, EHD3, EIF5A2, ELF3, EMCN, EMID1, ENO2, ENTPD7, ENTREP2, EPB41L1, EPHA3, EPHA7, ERCC6L, ERV3-1, ETNK2, EVC, EYA4, F2RL1, F5, FAM167B, FAM171A1, FAM174A, FAT2, FCRL5, FERMT2, FGFBP2, FLNC, FN1, FREY1, FRMD6, FRY, FUT5, GLB1L3, GLIPR2, GNG11, GNMT, GPA33, GPR160, GPT, GPX2, GPX3, GRAMD2B, GSTA4, GSTM2, GZMA, H2AC14, H2AC20, H3C13, H3C7, HIP1, HOPX, HPD, HRH4, HTR2A, HTRA4, ID2, IER5L, IFFO2, IGF2BP2, IGFBP4, IGFBPL1, IL17RA, IL2RB, IL3RA, IMPG2, IQCN, IRS4, ITGA9, ITPRIPL2, JAML, JHY, JPH3, KCNE3, KCNQ3, KCTD17, KDM7A, KIAA1671, KIF17, KIF5C, KIF6, KLB, KRT13, LAMA3, LAMB4, LAT, LCA5, LCAT, LEP, LGI4, LILRA5, LOXL4, LRRC70, LRRK2, LTC4S, LURAP1L, LUZP2, LYPD6, LYZ, MACROD2, MAML2, MCAM, MCTP2, MEX3A, MGAT3, MOGAT3, MORN4, MPIG6B, MST1, MTURN, MUC22, MYADML2, MYBPC2, MYH7B, MYO3B, MYOZ3, NBEA, NDFIP1, NDRG2, NDST3, NDUFC2-KCTD14, NEK3, NEURL1B, NFE2, NHS, NMRK1, NPW, NRGN, NYAP1, OBSL1, OR51E2, OSBPL6, OSR2, OTUB2, PALD1, PEAK3, PEG10, PHOSPHO1, PHOSPHO2-KLHL23, PKIG, PLAC8, PLEKHB1, PLEKHN1, PLK2, PMFBP1, PNCK, PODXL2, PPARGC1A, PPFIA4, PRDM1, PRKCB, PRRG1, PRRT2, PRSS16, PRX, PSEN2, PTGIS, PTPN22, PVRIG, RAB11FIP5, RAB13, RAB36, RAPSN, RARG, RASA4B, RASSF4, RASSF6, RBM14-RBM4, RCAN2, RDH5, REEP1, RFX8, RHBG, RHCE, RHPN1, RHPN2, RIN2, RINL, RND2, RNF144A, RNF32, RNF43, RPGRIP1, S100A6, SAMD11, SAMD12, SEC14L2, SELENOP, SELPLG, SEMA5A, SEMA6C, SEPTIN5, SERPINB9, SERPINF2, SESN1, SFN, SGK2, SH3PXD2B, SHC4, SHROOM3, SIAH3, SIGLEC14, SIGLEC15, SLA, SLC14A1, SLC16A3, SLC28A2, SLC2A13, SLC40A1, SLC46A2, SLC47A1, SLC49A4, SLC4A11, SLC6A11, SLC6A14, SLC9A5, SMAD9, SMIM24, SMIM3, SNAI3, SP7, SPACA4, SPACA6, SPAG8, SPDYE1, SPINK2, SPTA1, SPTLC3, ST8SIA1, STAT4, SYN1, SYNGR1, SYNPO, SYT2, SYTL3, TACR2, TAF1L, TAGAP, TANC1, TBC1D12, TBXA2R, TCF7, TCP11L2, TDRD1, TEKT5, THSD4, TIGD4, TIMP1, TLR10, TLR4, TMEM119, TMEM156, TMEM170B, TMEM221, TMEM239, TMEM45A, TMPRSS3, TMT1B, TMTC2, TNC, TNFRSF11B, TP53AIP1, TP53I11, TPCN1, TRIM9, TSLP, TSPAN5, UBQLNL, USP53, VSIR, VWA3B, WDFY2, WDR97, WFIKKN1, XDH, ZBTB20, ZNF385A, ZNF461, ZNF467, ZNF521, ZNF556, ZNF660, ZNF80

Column: 41388_2020_1408_MOESM2_ESM.xlsx-Table_S5-Table_S5_This_table_lists_the_overlapped_255_genes_that_are_downregulated_in_RS4_11_tolerant_cells_and_can_be_activated_by_HDACi
Caption: cells, we generated MLL-rearranged patient-derived xenografts (MLL-r PDX) from two MLL-fusioned B-ALL patients (Fig. **S1**)  Supplementary Tables
Genes (227): A2M, ABCD2, ACRBP, ACSBG2, ACTN1, ADAM19, AK5, AKAP6, AMDHD1, ANKS1B, ANO10, ANTXR1, ARL13B, ASMT, ATP10D, ATP2A3, BAG4, BCAM, BDNF, BIN2, BSN, C12orf60, C12orf75, CA2, CAP2, CCNA1, CD226, CD83, CDKL5, CDKN1C, CEP112, CETP, CHAD, CHD5, CHST2, CIBAR2, CLDN12, CLU, CNN2, CORO1C, CORO6, CPEB3, CREM, CRIP1, CTTNBP2NL, CYP51A1, DACT1, DLG2, DLL4, DNAJC6, DPF3, DYNC1I1, DYRK3, EDEM3, EEF1A2, EFCAB6, EGR1, ELAPOR2, EPS8, ESAM, ESCO2, ETNK2, ETS1, FARP1, FERMT2, FGFR1, FOS, FRMPD1, FRY, GALNT10, GNAT2, GNRH1, GPR137C, GPR55, GRAMD1C, H1-2, H1-4, H1-5, H2AC13, H2AC16, H2AC17, H2BC15, H2BC17, H2BC18, H2BC9, H3C10, HFE, HK1, HSPA2, ID1, ID2, IFI30, IGSF22, IL10RA, INPP1, IRX3, ITGA6, ITGAM, JAG1, JMY, JPH1, KCNS3, KEL, KIF20B, KIF26A, KIRREL1, KLF2, LGALS1, LIMA1, LRRC75A, MAP1A, MECOM, MICAL2, MINPP1, MITF, MMP17, MTURN, MTUS1, MUC4, MYBL1, MYO6, NBEA, NBEAL1, NCEH1, NDRG4, NECAB1, NEDD4L, NGFR, NODAL, NPC1, NR4A1, NR4A2, NR4A3, NRXN2, NTRK1, NUDT12, P4HA2, PALLD, PAX8, PLA2G4A, PLAT, PLS1, PPARGC1A, PRICKLE2, PRKAR2B, PRUNE2, PTRH1, RAB20, RAB3A, RALGPS1, RASGEF1B, RASL11B, RGL1, RGS13, RGS2, RHOB, RPS6KA5, RRBP1, SCN4A, SDC1, SEC14L2, SEMA7A, SERPINB6, SETBP1, SHB, SIRPA, SKI, SLC12A4, SLC16A10, SLC16A3, SLC27A2, SLC2A13, SLC35G2, SLC7A2, SLC8A3, SLIT2, SMC6, SNAI1, SNX10, SNX24, SORT1, SPA17, SPAG4, SPDYE6, SPRY1, SPTB, SQOR, SRGAP2, SSC5D, ST3GAL5, STARD4, STK3, STXBP5L, SUSD4, SYTL3, TANC1, TCF7, TDRKH, TEAD1, TGFB1, THEMIS2, TLDC2, TLE2, TMCC3, TMEM38B, TNF, TNFSF13, TNFSF9, TNNT1, TPK1, TSPAN11, TUBB2B, TUBG1, UGCG, USP2, USP53, VDR, WIPI1, ZBED8, ZIK1, ZNF223, ZNF300, ZNF442, ZNF549, ZNF695, ZNF823, ZNF844
